Paper: PMC2732639
Source: Rummagene, which extracts columns of genes from supplementary tables. Genes are given as human symbols even where the study used another organism, and not in the table's order.

Column: 1755-8794-2-52.nxml--Gene
Caption: were randomly selected as training samples and their TCP was adjusted randomly by either -**1**  Genes used for building a tumour cell percentage associated profileAI732974AK025430AK094860ANAPC7BC031974C17ORF73HEATR3LOC147804OGTPRR13SNAP29CNPY3TPM3
Genes (7): ANAPC7, CNPY3, HEATR3, OGT, PRR13, SNAP29, TPM3
